Source: Rummagene, which extracts columns of genes from supplementary tables. Genes are given as human symbols even where the study used another organism, and not in the table's order.

Genes (10): MT-ATP6, MT-ATP8, MT-CO1, MT-CO3, MT-CYB, MT-ND2, MT-ND3, MT-ND4, MT-ND5, MT-ND6
Column: br-19-05-01667.nxml--Unnamed_0
Caption: As shown in **Table IV**  Deleterious mtDNA variants in patients with psoriatic arthritis and their impact on protein stabilityGeneMT-CO1MT-ATP8MT-ATP6MT-CO3MT-ND3MT-ND4MT-ND5MT-ND6MT-CYB

Paper: PMC10594069
